Source: Rummagene, which extracts columns of genes from supplementary tables. Genes are given as human symbols even where the study used another organism, and not in the table's order.

Genes (20): ALDH1A3, CD163, CD274, CD40, CD80, CHAC1, CSF2, CXCL8, CYP24A1, DKK1, FGF19, FOS, IL10, IL6, INSIG1, JUN, MRC1, NR2F1, SESN2, TUBB
Column: 41401_2025_Article_1578.nxml-Table_2-Gene_symbol

Paper: PMC12460879
